Paper: PMC6606599 (part 1 of 5)
Source: Rummagene, which extracts columns of genes from supplementary tables. Genes are given as human symbols even where the study used another organism, and not in the table's order.

Column: 41598_2019_45777_MOESM13_ESM.xlsx-TF_Genes_TSS_DMRs-Table_S12_Transcription_Factor_genes_with_DMRs_within_2kb_of_transcription_start_site; 41598_2019_45777_MOESM13_ESM.xlsx-TF_Genes_TSS_DMRs-Unnamed_26
Caption: TF genes tend to have larger ΔMe than all DMRs (Fig. 2e, Supplementary Table **S12**)  Supplementary_Table S12
Genes (684): ADNP ADNP2 AEBP2 AFDN AFF3 AHCTF1 AHR AHRR ALX1 ALX4 ARID1B ARID3A ARID3B ARID4A ARNT ARNT2 ASCL4 ATF7 ATOH7 ATOH8 ATXN7 BACH1 BARX1 BARX2 BCL11B BCL3 BCL6 BCL6B BHLHA15 BHLHE40 BMAL1 BMAL2 BNC1 BNC2 BOLA1 BOLA3 BRCA1 CAMTA1 CBFB CDC5L CDX1 CDX2 CEBPA CEBPG CERS6 CHAMP1 CIZ1 CLOCK CRAMP1 CREB3L2 CREBL2 CSRNP3 CTCF CTCFL CUX2 DDB2 DDIT3 DLX3 DLX4 DMRT1 DMRT2 DMRT3 DNAAF9 DNAJC21 DNMT3A DNMT3B DNMT3L DPF1 DPF3 E2F1 E2F6 E2F8 EBF2 EBF4 EGR2 ELF1 ELF3 ELF4 ELK4 EN1 ENO1 EPAS1 ERF ESR1 ESR2 ESRRB ESRRG ETS1 ETS2 ETV2 ETV4 ETV6 ETV7 FERD3L FIZ1 FLI1 FOXC1 FOXD2 FOXD4L1 FOXE3 FOXF2 FOXI2 FOXJ1 FOXJ2 FOXJ3 FOXK1 FOXK2 FOXL1 FOXN2 FOXN3 FOXP1 FOXP2 FOXP4 FOXQ1 FOXS1 FUBP1 GABPB2 GATA2 GATA3 GATA4 GATA5 GATA6 GATAD2A GBX1 GLI2 GLI3 GLIS1 GPRASP3 GRHL2 GRHL3 GSC GTF3A HAND2 HBP1 HES1 HES6 HEY2 HEYL HIC1 HIF1A HIF3A HINFP HIVEP3 HLX HMG20A HMG20B HMGA2 HNF1A HNF1B HNF4G HOMEZ HOPX HOXA1 HOXA10 HOXA11 HOXA2 HOXA4 HOXA6 HOXA7 HOXA9 HOXB2 HOXB3 HOXB5 HOXB6 HOXB8 HOXC10 HOXC4 HOXC5 HOXC6 HOXC8 HOXC9 HOXD1 HOXD10 HOXD3 HOXD8 HOXD9 HSF4 HSF5 ID3 IFI16 IKZF2 IKZF3 IKZF4 IRF1 IRF4 IRF5 IRF6 IRF8 IRX1 IRX3 IRX6 ISL2 JARID2 JAZF1 JDP2 KAT6A KAT8 KDM2A KDM5B KHSRP KIAA1549 KLF10 KLF13 KLF14 KLF3 KLF4 KLF5 KLF7 L3MBTL4 LBX2 LCOR LEF1 LMX1A LRRFIP1 LRRFIP2 MAF1 MAFB MAFF MAFK MATR3 MAX MBD3 MEF2A MEF2B MEIS3 MEOX1 MEOX2 MESP1 MESP2 MGA MIER1 MIER2 MIER3 MITF MIXL1 MLLT10 MLLT3 MSGN1 MSX1 MSX2 MTA1 MTA2 MTA3 MXD1 MXI1 MYC NCOA1 NCOA2 NCOA4 NCOA5 NCOA6 NCOA7 NCOR1 NCOR2 NFAT5 NFATC1 NFATC2 NFATC3 NFE2L3 NFIA NFIB NFIX NFKB1 NFKBIE NFKBIZ NFYA NFYB NFYC NKX1-2 NKX2-5 NKX3-1 NKX3-2 NKX6-3 NOTO NPAS1 NPAS2 NPAS3 NR1D2 NR1H4 NR2F2 NR2F6 NR3C1 NR3C2 NR4A1 NR4A2 NR4A3 NR6A1 NRL NSD2 ONECUT2 OSR1 OSR2 OTX1 PARP1 PATZ1 PAWR PAX1 PAX5 PAX8 PAX9 PBX1 PBX4 PCBP3 PCBP4 PEG3 PHF20 PITX1 PITX2 PITX3 PKNOX1 PLAGL1 POU2AF1 POU2F2 POU3F1 POU6F1 POU6F2 PPARA PPARD PPARG PRDM1 PRDM15 PRDM16 PRDM2 PRDM4 PRDM5 PRDM6 PRDM8 PROX1 PRRX1 PRRX2 PURB PURG RARA RAX2 RBM22 RBPJ RCOR1 RELB RERE REST RFX1 RFX2 RFX4 RFX7 RFX8 RFXANK RFXAP RORA RORC RREB1 RUNX1 RUNX1T1 RUNX2 RXRA SALL1 SALL2 SALL3 SATB2 SETBP1 SHOX2 SIM1 SIX1 SIX2 SIX3 SIX4 SKI SLC30A9 SMAD1 SMAD2 SMAD3 SMAD4 SMAD5 SMAD6 SMAD7 SMAD9 SMARCA2 SMARCAD1 SMARCB1 SMARCD2 SMARCD3 SMARCE1 SNAI1 SNAI2 SNAI3 SOHLH2 SOX10 SOX30 SOX7 SOX9 SP1 SP140L SP4 SP5 SP6 SREBF1 SREBF2 SRF ST18 STAT1 STAT5A STAT5B STAT6 TADA2B TAX1BP3 TBX10 TBX15 TBX18 TBX21 TBX3 TBX4 TBX5 TBX6 TCF12 TCF15 TCF19 TCF20 TCF21 TCF3 TCF4 TCF7 TCF7L1 TCF7L2 TCFL5 TEAD1 TEAD3 TEAD4 TEF TET3 TFAP2A TFAP2E TFAP4 TFB1M TFCP2L1 TFDP2 TGIF1 TGIF2 TGIF2LX THAP10 THAP3 THAP5 THAP7 THRA THRB TONSL TRERF1 TRPS1 TSC22D2 TSC22D3 TSHZ1 TSHZ2 TUB TUT4 TWIST1 TWIST2 UBTF UNKL UTF1 VAX1 VDR VENTX VEZF1 WDHD1 WT1 YBX1 YBX2 YEATS2 ZBED4 ZBED5 ZBP1 ZBTB10 ZBTB11 ZBTB12 ZBTB16 ZBTB24 ZBTB26 ZBTB34 ZBTB35 ZBTB38 ZBTB41 ZBTB42 ZBTB46 ZBTB47 ZBTB48 ZBTB7A ZBTB7C ZBTB8A ZC3H11A ZC3H14 ZC3H18 ZC3H3 ZC3H6 ZC3H7A ZEB1 ZFAT ZFHX2 ZFHX4 ZFP1 ZFP3 ZFP30 ZFP36L1 ZFP64 ZFP90 ZFP91 ZFPM2 ZHX1 ZHX2 ZIC4 ZKSCAN2 ZMAT3 ZNF114 ZNF135 ZNF141 ZNF148 ZNF155 ZNF16 ZNF160 ZNF184 ZNF189 ZNF19 ZNF195 ZNF197 ZNF20 ZNF202 ZNF217 ZNF22 ZNF232 ZNF233 ZNF235 ZNF236 ZNF239 ZNF24 ZNF248 ZNF253 ZNF264 ZNF267 ZNF273 ZNF275 ZNF280B ZNF280D ZNF285 ZNF287 ZNF3 ZNF304 ZNF317 ZNF318 ZNF32 ZNF320 ZNF329 ZNF334 ZNF341 ZNF343 ZNF358 ZNF362 ZNF365 ZNF367 ZNF385D ZNF391 ZNF395 ZNF396 ZNF397 ZNF398 ZNF407 ZNF410 ZNF414 ZNF417 ZNF423 ZNF43 ZNF430 ZNF433 ZNF438 ZNF439 ZNF440 ZNF446 ZNF454 ZNF462 ZNF469 ZNF471 ZNF48 ZNF483 ZNF485 ZNF486 ZNF490 ZNF491 ZNF492 ZNF500 ZNF501 ZNF512B ZNF513 ZNF514 ZNF516 ZNF517 ZNF524 ZNF529 ZNF532 ZNF536 ZNF546 ZNF548 ZNF552 ZNF559 ZNF563 ZNF565 ZNF579 ZNF580 ZNF582 ZNF583 ZNF589 ZNF592 ZNF593 ZNF599 ZNF600 ZNF607 ZNF608 ZNF615 ZNF616 ZNF618 ZNF620 ZNF623 ZNF627 ZNF629 ZNF639 ZNF644 ZNF646 ZNF652 ZNF653 ZNF655 ZNF658 ZNF660 ZNF665 ZNF668 ZNF670 ZNF680 ZNF69 ZNF692 ZNF696 ZNF697 ZNF699 ZNF7 ZNF703 ZNF705A ZNF706 ZNF709 ZNF710 ZNF726 ZNF730 ZNF737 ZNF746 ZNF747 ZNF750 ZNF75A ZNF76 ZNF768 ZNF77 ZNF770 ZNF771 ZNF775 ZNF778 ZNF780A ZNF786 ZNF789 ZNF793 ZNF808 ZNF816 ZNF821 ZNF827 ZNF83 ZNF831 ZNF835 ZNF836 ZNF839 ZNF845 ZNF846 ZNF860 ZNF875 ZNF879 ZNF98 ZNFX1 ZSCAN1 ZSCAN10 ZSCAN16 ZSCAN18 ZSCAN21 ZSCAN5A ZXDC ZZZ3

Column: 41598_2019_45777_MOESM13_ESM.xlsx-TF_Genes_TSS_DMRs-Unnamed_21
Caption: TF genes tend to have larger ΔMe than all DMRs (Fig. 2e, Supplementary Table **S12**)  Supplementary_Table S12
Genes (624): ADNP ADNP2 AEBP2 AFDN AFF3 AHCTF1 AHRR ALX1 ALX4 ARID1B ARID3B ARID4A ARNT ARNT2 ASCL4 ATF7 ATOH7 ATOH8 ATXN7 BACH1 BARX1 BARX2 BCL11B BCL3 BCL6 BCL6B BHLHA15 BHLHE40 BMAL1 BMAL2 BNC1 BNC2 BOLA1 BRCA1 CAMTA1 CBFB CDC5L CDX1 CDX2 CEBPG CERS6 CHAMP1 CIZ1 CLOCK CRAMP1 CREB3L2 CREBL2 CSRNP3 CTCFL CUX2 DDB2 DLX3 DLX4 DMRT1 DMRT2 DMRT3 DNAAF9 DNAJC21 DNMT3A DNMT3B DPF1 DPF3 E2F1 E2F6 E2F8 EBF2 EBF4 EGR2 ELF1 ELF3 ELF4 ELK4 EN1 ENO1 EPAS1 ERF ESR1 ESR2 ESRRB ESRRG ETS1 ETS2 ETV2 ETV4 ETV6 ETV7 FIZ1 FLI1 FOXC1 FOXD2 FOXD4L1 FOXE3 FOXF2 FOXI2 FOXJ2 FOXJ3 FOXK1 FOXK2 FOXL1 FOXN2 FOXN3 FOXP1 FOXP2 FOXQ1 FOXS1 FUBP1 GABPB2 GATA2 GATA3 GATA4 GATA5 GATA6 GATAD2A GBX1 GLI2 GLI3 GLIS1 GPRASP3 GRHL2 GRHL3 GSC GTF3A HBP1 HES1 HES6 HEY2 HEYL HIF1A HIF3A HINFP HIVEP3 HLX HMG20A HMG20B HNF1B HNF4G HOMEZ HOPX HOXA10 HOXA2 HOXA4 HOXA9 HOXB2 HOXB6 HOXB8 HOXC4 HOXC5 HOXC6 HOXC8 HOXC9 HOXD10 HOXD3 HOXD8 HOXD9 HSF4 HSF5 ID3 IFI16 IKZF3 IKZF4 IRF1 IRF4 IRF5 IRF6 IRF8 IRX1 IRX3 IRX6 ISL2 JARID2 JAZF1 JDP2 KAT6A KAT8 KDM2A KDM5B KHSRP KIAA1549 KLF10 KLF13 KLF14 KLF3 KLF4 KLF5 KLF7 L3MBTL4 LBX2 LCOR LEF1 LMX1A LRRFIP1 LRRFIP2 MAF1 MAFB MAFF MAFK MATR3 MAX MBD3 MEF2A MEF2B MEIS3 MEOX1 MESP1 MESP2 MGA MIER1 MIER2 MIER3 MITF MIXL1 MLLT10 MLLT3 MSGN1 MSX1 MSX2 MTA1 MTA2 MTA3 MXD1 MXI1 NCOA1 NCOA2 NCOA4 NCOA5 NCOA6 NCOA7 NCOR1 NCOR2 NFAT5 NFATC1 NFATC2 NFATC3 NFE2L3 NFIA NFIB NFIX NFKB1 NFKBIE NFKBIZ NFYA NFYB NFYC NKX1-2 NKX2-5 NKX3-1 NKX6-3 NOTO NPAS1 NPAS2 NPAS3 NR1D2 NR1H4 NR2F2 NR2F6 NR3C1 NR3C2 NR4A1 NR4A2 NR4A3 NR6A1 NRL NSD2 ONECUT2 OSR1 OSR2 OTX1 PARP1 PATZ1 PAWR PAX1 PAX5 PAX8 PAX9 PBX1 PBX4 PCBP3 PCBP4 PDCD6 PEG3 PHF20 PITX1 PITX2 PITX3 PKNOX1 PLAGL1 POU2AF1 POU2F2 POU6F1 POU6F2 PPARA PPARD PPARG PPP1R3E PRDM15 PRDM16 PRDM2 PRDM4 PRDM5 PRDM6 PRDM8 PROX1 PRRX1 PRRX2 PURG RARA RAX2 RBM22 RBPJ RCOR1 RELB RERE REST RFX1 RFX2 RFX4 RFX7 RFX8 RFXANK RFXAP RORA RORC RREB1 RUNX1 RUNX1T1 RUNX2 RXRA SALL2 SALL3 SATB2 SETBP1 SHOX2 SIM1 SIX1 SIX2 SIX4 SKI SLC30A9 SMAD1 SMAD2 SMAD3 SMAD4 SMAD5 SMAD6 SMAD7 SMAD9 SMARCA2 SMARCAD1 SMARCB1 SMARCE1 SNAI1 SNAI2 SNAI3 SOHLH2 SOX10 SOX30 SP1 SP140L SP4 SP5 SP6 SREBF1 SREBF2 SRF ST18 STAT1 STAT5A STAT5B STAT6 TADA2B TAX1BP3 TBX10 TBX15 TBX18 TBX21 TBX3 TBX4 TBX5 TBX6 TCF12 TCF15 TCF19 TCF20 TCF3 TCF4 TCF7 TCF7L1 TCF7L2 TCFL5 TEAD1 TEAD3 TEAD4 TEF TET3 TFAP2A TFAP4 TFB1M TFCP2L1 TFDP2 TGIF1 TGIF2LX THAP10 THAP3 THAP5 THRA TIGD7 TONSL TRERF1 TRPS1 TSC22D2 TSC22D3 TSHZ1 TSHZ2 TUB TWIST1 TWIST2 UBTF UNKL UTF1 VAX1 VDR VENTX VEZF1 WDHD1 WT1 YBX1 YBX2 YEATS2 ZBED4 ZBED5 ZBP1 ZBTB12 ZBTB16 ZBTB24 ZBTB26 ZBTB34 ZBTB35 ZBTB38 ZBTB41 ZBTB42 ZBTB46 ZBTB48 ZBTB7A ZBTB7C ZBTB8A ZC3H11A ZC3H14 ZC3H18 ZC3H3 ZC3H6 ZC3H7A ZEB1 ZFAT ZFHX2 ZFHX4 ZFP1 ZFP3 ZFP36L1 ZFP64 ZFP90 ZFPM2 ZHX1 ZHX2 ZIC4 ZKSCAN2 ZMAT3 ZNF114 ZNF135 ZNF148 ZNF155 ZNF16 ZNF160 ZNF184 ZNF189 ZNF197 ZNF20 ZNF202 ZNF217 ZNF22 ZNF232 ZNF233 ZNF235 ZNF236 ZNF239 ZNF24 ZNF248 ZNF253 ZNF264 ZNF267 ZNF273 ZNF275 ZNF280B ZNF280D ZNF285 ZNF287 ZNF3 ZNF304 ZNF317 ZNF318 ZNF32 ZNF320 ZNF329 ZNF334 ZNF341 ZNF343 ZNF358 ZNF362 ZNF365 ZNF367 ZNF385D ZNF391 ZNF395 ZNF396 ZNF397 ZNF398 ZNF407 ZNF410 ZNF414 ZNF417 ZNF423 ZNF43 ZNF430 ZNF438 ZNF439 ZNF440 ZNF446 ZNF454 ZNF462 ZNF469 ZNF471 ZNF483 ZNF486 ZNF490 ZNF491 ZNF492 ZNF500 ZNF501 ZNF512B ZNF513 ZNF514 ZNF516 ZNF517 ZNF524 ZNF532 ZNF536 ZNF546 ZNF548 ZNF552 ZNF559 ZNF563 ZNF565 ZNF579 ZNF580 ZNF582 ZNF583 ZNF589 ZNF592 ZNF593 ZNF599 ZNF600 ZNF607 ZNF608 ZNF615 ZNF616 ZNF618 ZNF620 ZNF623 ZNF627 ZNF629 ZNF639 ZNF644 ZNF646 ZNF653 ZNF655 ZNF658 ZNF660 ZNF665 ZNF668 ZNF670 ZNF680 ZNF69 ZNF696 ZNF697 ZNF699 ZNF7 ZNF703 ZNF705A ZNF709 ZNF710 ZNF726 ZNF730 ZNF737 ZNF746 ZNF750 ZNF76 ZNF768 ZNF77 ZNF770 ZNF771 ZNF775 ZNF778 ZNF780A ZNF786 ZNF789 ZNF793 ZNF808 ZNF816 ZNF827 ZNF83 ZNF831 ZNF836 ZNF839 ZNF845 ZNF846 ZNF860 ZNF875 ZNF879 ZSCAN1 ZSCAN10 ZSCAN16 ZSCAN18 ZSCAN21 ZXDC ZZZ3

Column: 41598_2019_45777_MOESM25_ESM.xlsx-Adipocyte_LMRs_UMRs_vs_PBL-Table_S24_Ratio_SAVA_UMRs_or_LMRs_relative_to_PBL
Caption: TFs important in adipocyte biology such as PPARγ (Fig. 5b, Supplementary Tables S23 and **S24**)  Supplementary_Table S24
Genes (145): ARID3A ATF1 ATF2 ATF3 BACH1 BATF BCL11A BCL3 BCLAF1 BHLHE40 BRCA1 CBX3 CCNT2 CEBPB CEBPD CHD1 CHD2 CREB1 CTBP2 CTCF CTCFL E2F1 E2F4 E2F6 EBF1 EGR1 ELF1 ELK1 ELK4 EP300 ESR1 ETS1 EZH2 FOS FOSL1 FOSL2 FOXA1 FOXA2 FOXM1 FOXP2 GABPA GATA1 GATA2 GATA3 GTF2B GTF2F1 GTF3C2 HDAC1 HDAC2 HDAC8 HMGN3 HNF4A HNF4G IKZF1 IRF1 IRF3 IRF4 JUN JUNB JUND KDM5B MAFF MAFK MAX MAZ MBD4 MEF2A MEF2C MTA3 MXI1 MYBL2 MYC NANOG NFATC1 NFE2 NFIC NFYA NFYB NR2C2 NR2F2 NR3C1 NRF1 PAX5 PBX3 PHF8 PML POLR2A POU2F2 POU5F1 PPARG PRDM1 RAD21 RBBP5 RCOR1 RELA REST RFX5 RUNX3 RXRA SAP30 SIN3A SIRT6 SIX5 SMARCA4 SMARCB1 SMARCC1 SMARCC2 SMC3 SP1 SP2 SP4 SPI1 SREBF1 SRF STAT1 STAT2 STAT3 STAT5A SUZ12 TAF1 TAF7 TAL1 TBL1XR1 TBP TCF12 TCF3 TCF7L2 TEAD4 TF TFAP2A TFAP2C THAP1 TRIM28 UBTF USF1 USF2 WRNIP1 YY1 ZBTB33 ZBTB7A ZEB1 ZKSCAN1 ZNF143 ZNF217 ZNF263

Column: 41598_2019_45777_MOESM14_ESM.xlsx-SAVA_DE_genes_promoter_DMRs-Unnamed_22
Caption: differentially expressed genes, associated with 589 DMRs, were identified and manually curated (Supplementary Tables **S13**)  Supplementary_Table S13
Genes (404): ABCA5 ABCC9 ABHD2 ABL1 ABLIM3 ACO1 ADAM22 ADAM9 ADCY3 ADORA1 AFF3 AGPAT3 AHNAK2 AKR1C2 ALDH1L1 ALPK3 ALX1 ANGPTL2 ANGPTL8 ANK2 ANO1 ANTXR1 ANXA2 ANXA2R ANXA7 APBB1IP AQP1 ARHGAP24 ARHGAP25 ARHGAP45 ARHGEF10 ARHGEF40 ARHGEF7 ARMC8 ARNT2 ASAP3 ASPH ASPNAT ATOH8 ATP10A ATP1B1 ATP5MC2 AXIN2 BAIAP2 BARX1 BCL2 BHLHE40 BHMT2 BMPER BNC1 BPHL BPNT2 C18orf54 C6 CACUL1 CAMSAP1 CBS CCDC170 CCDC57 CCDC88B CCDC91 CCDC92 CCN5 CD46 CDC14B CDC42EP2 CDKN2C CEBPG CELF2 CHD3 CHD9 CHODL CIDEC CLDN16 CLIP1 CLIP3 CLMP CLPTM1L CLSTN3 CMTM6 COL15A1 COL24A1 COL3A1 COL4A2 CORO2B CPT1A CRY2 CTIF CXCL3 CYB5R3 CYGB DAB2IP DDHD2 DENND11 DENND2A DGKZ DHDDS DHRS11 DIP2C DIXDC1 DKK2 DLAT DLG4 DMRT2 DMRT3 DNAH9 DNM1 DPP8 DST EBF2 EBF4 EEF1D EFNA1 EGFLAM EGFR EHBP1 EIF4EBP1 ELAPOR2 ELN EMCN EN1 ENPP2 ENPP4 EOGT ESR1 ESR2 FABP5 FADS3 FAM13C FAM20C FARP2 FAS FBLN2 FBXW7 FGFR1 FGL2 FILIP1L FKBP14 FLNC FNDC3B FOXN2 FRMD4B FSTL3 FZD5 GAS7 GATA2 GATA3 GATA6 GEM GLIPR2 GLIS3 GNG2 GOLGA5 GPRC5B GRK3 GULP1 GYS2 HADH HCAR2 HCAR3 HEG1 HERPUD1 HIF3A HOXA10 HOXA2 HOXA9 HOXB6 HOXC6 HOXC8 HOXC9 HOXD3 HOXD8 HPSE2 HSPA12A HSPG2 IFFO2 IFNGR2 IGDCC4 IGFBP2 IGFBP3 IKZF4 IL16 INHBB INSIG1 IRX1 IRX3 IRX6 ITGA3 ITGA9 ITGAV ITGB1BP1 ITPR1 JDP2 KANK4 KCNAB2 KCNB1 KLF10 LACTB LAMA5 LAMC2 LBP LEFTY2 LEP LEPR LGALS1 LIMS1 LIMS2 LNPEP LOXL2 LPAR1 LPP LRAT LRP1 LRP5 LSP1 LTBP1 MAB21L1 MACIR MAP2 MAP3K2 MARCHF2 MASP1 MATN2 MCF2L ME1 MED13 MEDAG MEGF9 METRNL MEX3D MFAP5 MGLL MICAL1 MSI2 MTURN MVD MYLK MYO1C NATD1 NDFIP1 NEK6 NFASC NFIX NIN NOTCH2 NPAS3 NPDC1 NPLOC4 NR2F1 NR2F2 NR3C2 NRN1 NT5E NTNG1 NTRK2 NXN OGFRL1 OLFML2B OSR1 OSR2 P2RY12 P3H2 PARP4 PCBP3 PCDH7 PDE1C PDE4D PDGFRL PDK4 PDXK PDZD2 PEAK1 PEX2 PHACTR1 PHC1 PITX2 PIWIL4 PLA2R1 PLAC9 PLAT PLCD3 PLD1 PLEKHA7 PLIN4 PLOD2 PLPP7 PLXNC1 PMEPA1 PMP22 PNPLA3 PPP1R3B PPP2R1B PRAG1 PRCD PRELID2 PRKCH PROX1 PRXL2C PSD3 PSMC4 PTPN18 PTPRE PYGB RAB30 RAB3IL1 RABL3 RAMP2 RAPGEF1 RASGRP2 RASSF2 RGCC RGS10 RIN3 RNF141 ROCK2 RPSA RRAGC RSPO3 RSU1 RYR2 SALL2 SAMD4A SATB2 SCCPDH SCN9A SCUBE2 SEC23A SEC31A SEMA3A SEMA3G SEMA4D SEMA6C SERPINF1 SERTAD2 SFMBT2 SGMS1 SHLD2 SHMT1 SHOX2 SHROOM3 SIPA1 SIPA1L1 SIX1 SIX2 SLC25A51 SLC31A2 SLC35G1 SLC38A10 SLC38A2 SLC7A6 SLFN13 SMYD2 SNCAIP SOBP SOCS1 SORBS1 SORBS2 SPATS2L SPOCK2 SQLE SRGAP1 SSC5D ST3GAL5 ST8SIA1 STEAP1 STK17A STK17B STON2 STXBP5 SULF1 SURF4 TBC1D16 TBC1D9B TBX15 TBX18 TBX4 TGFBR2 TLE4 TMEM100 TMEM181 TMEM200B TMEM204 TMEM94 TP53BP1 TRAP1 TRIB1 TRPM3 TSKU TTC7B TUBB2A TWIST1 UGP2 UHMK1 UNC13B USP24 USP33 VKORC1L1 WIPI1 WT1 XYLT1 ZBTB16 ZCCHC24 ZFHX4 ZNF423

Column: 41598_2019_45777_MOESM14_ESM.xlsx-SAVA_DE_genes_promoter_DMRs-Unnamed_29
Caption: differentially expressed genes, associated with 589 DMRs, were identified and manually curated (Supplementary Tables **S13**)  Supplementary_Table S13
Genes (433): ABCA5 ABCC9 ABHD2 ABL1 ABLIM3 ACO1 ACTA2 ADAM22 ADAM30 ADAM9 ADCY3 ADORA1 ADRM1 AFF3 AGPAT3 AHNAK2 AKR1C2 ALDH1L1 ALPK3 ALX1 ANGPTL2 ANGPTL8 ANK2 ANO1 ANTXR1 ANXA2 ANXA2R ANXA7 APBB1IP AQP1 ARHGAP24 ARHGAP25 ARHGAP45 ARHGEF10 ARHGEF7 ARMC8 ARNT2 ASAP3 ASPH ASPNAT ATOH8 ATP10A ATP1B1 ATP5MC2 AXIN2 BAIAP2 BARX1 BCL2 BHLHE40 BHMT2 BLID BMPER BNC1 BPNT2 C18orf54 C6 CACUL1 CAMSAP1 CBS CCDC170 CCDC57 CCDC88B CCDC91 CCDC92 CCN5 CD46 CDC14B CDC42EP2 CDKN2C CEBPG CELF2 CHD3 CHD5 CHD9 CHODL CIDEC CLDN1 CLIP1 CLIP3 CLMP CLPTM1L CLSTN3 CMTM6 COL15A1 COL24A1 COL3A1 COL4A2 COPB2 CORO2B CPT1A CRY2 CXCL3 CXXC4 CYB5R3 CYGB DAB2IP DDHD2 DENND11 DENND2A DHDDS DHRS11 DIP2C DKK2 DLAT DLG4 DMRT2 DMRT3 DNAH9 DPP8 DST EBF2 EBF4 EEF1D EFNA1 EGFLAM EGFR EHBP1 EIF4EBP1 ELAPOR2 ELN EMCN EN1 ENPP2 ENPP4 EOGT ESR1 ESR2 FABP5 FADS3 FAM111A FAM13C FAM20C FARP2 FBLN2 FBXW7 FGFR1 FGL2 FILIP1L FKBP14 FLNC FNDC3B FOXN2 FRMD4B FSTL3 FUT4 FZD5 GAS7 GATA2 GATA3 GATA6 GEM GLIPR2 GLIS3 GNG2 GOLGA2 GOLGA5 GOLPH3 GPRC5B GRK3 GTF2E1 GULP1 GYS2 HADH HAND2 HCAR2 HCAR3 HEG1 HERPUD1 HIF3A HOXA10 HOXA11 HOXA2 HOXA3 HOXA4 HOXA6 HOXA9 HOXB5 HOXC10 HOXC4 HOXC6 HOXC8 HOXC9 HOXD3 HOXD8 HPSE2 HSPA12A HSPG2 IFFO2 IFNGR2 IGDCC3 IGFBP2 IGFBP3 IKZF4 IL16 INHBB INSIG1 IRX1 IRX3 IRX6 ISL1 ITGA3 ITGA9 ITGAV ITGB1BP1 ITPR1 JDP2 KANK4 KCNB1 KCNC4 KLF10 LACTB LAMC2 LBP LEFTY2 LEP LEPR LGALS1 LIMS1 LIMS2 LNPEP LOXL2 LPAR1 LPP LRAT LRP1 LRP5 LSP1 LTBP1 LY86 MAB21L1 MACIR MAN1A2 MAP2 MAP3K2 MARCHF2 MASP1 MATN2 MCF2L MDK ME1 MED13 MEDAG MEGF9 METRNL MEX3D MFAP5 MGAT1 MGLL MICAL1 MRM3 MSANTD2 MSI2 MTURN MVD MYLK MYO1C NATD1 NDFIP1 NDRG2 NEK6 NFASC NFIX NIN NKX3-2 NOVA1 NPAS3 NPDC1 NPLOC4 NR2F1 NR2F2 NR3C2 NRN1 NT5E NTNG1 NTRK2 OGFRL1 OLFML2B OR4F16 OSR1 OSR2 P2RY12 P3H2 PARP4 PCBP3 PCDH7 PDE1C PDE4D PDGFRL PDK4 PDXK PEAK1 PEMT PEX2 PHACTR1 PHC1 PITX2 PLA2R1 PLAC9 PLAT PLCD3 PLD1 PLEKHA7 PLET1 PLIN4 PLOD2 PLPP7 PLXNC1 PMEPA1 PMP22 PNPLA3 PPP1R3B PPP2R1B PRAG1 PRCD PRDM1 PRELID2 PRKCH PROX1 PRXL2C PSD3 PSMC4 PTPN18 PTPRD PTPRE PYGB RAB30 RAB3IL1 RAMP2 RAPGEF1 RASGRP2 RASSF2 RGCC RGS10 RIN3 RNF141 ROCK2 RPSA RRAGC RSPO3 RSU1 RYR2 S100A10 SALL2 SAMD4A SATB2 SCCPDH SCN9A SCUBE2 SEC23A SEC31A SEMA3A SEMA3G SEMA4D SEMA6C SERPINF1 SERTAD2 SFMBT2 SHLD2 SHMT1 SHOX2 SIPA1 SIPA1L1 SIX1 SIX2 SLC25A51 SLC29A1 SLC31A2 SLC35G1 SLC38A10 SLC38A2 SLC7A6 SLFN12L SLFN13 SMAD7 SMYD2 SNCAIP SNTB2 SOBP SOCS1 SORBS1 SORBS2 SOWAHB SPATS2L SPOCK2 SQLE SRGAP1 SSC5D ST3GAL5 ST8SIA1 STEAP1 STK17A STK17B STON2 STXBP5 SULF1 SURF4 TBC1D16 TBC1D9B TBX15 TBX18 TBX4 TGFBR2 TLE4 TMEM100 TMEM181 TMEM200B TMEM204 TMEM94 TNS1 TNS2 TP53BP1 TRAP1 TRIB1 TRPM3 TSKU TTC7B TUBB2A TWIST1 UGP2 UHMK1 UNC13B USP24 USP33 VKORC1L1 WIPI1 WT1 XYLT1 ZBTB16 ZBTB47 ZCCHC24 ZFHX4 ZNF423 ZP4

Column: 41598_2019_45777_MOESM29_ESM.xlsx-TF_Sites_High_vs_Low_DMRs-Table_S28_Ratio_of_TF_ChIP_sites_in_High_DMRs_vs_Low_DMRs
Caption: members are among those showing modest enrichment (Fig. 5e – negative values, Supplementary Table **S28**)  Supplementary_Table S28
Genes (154): ARID3A ATF1 ATF2 ATF3 BACH1 BATF BCL11A BCL3 BCLAF1 BDP1 BHLHE40 BRCA1 BRF2 CBX3 CCNT2 CEBPB CEBPD CHD1 CHD2 CREB1 CTBP2 CTCF CTCFL E2F1 E2F4 E2F6 EBF1 EGR1 ELF1 ELK1 ELK4 EP300 ESR1 ESRRA ETS1 EZH2 FOS FOSL1 FOSL2 FOXA1 FOXA2 FOXM1 FOXP2 GABPA GATA1 GATA2 GATA3 GTF2B GTF2F1 GTF3C2 HDAC1 HDAC2 HDAC8 HMGN3 HNF4A HNF4G HSF1 IKZF1 IRF1 IRF4 JUN JUNB JUND KDM5B MAFF MAFK MAX MAZ MBD4 MEF2A MEF2C MTA3 MXI1 MYBL2 MYC NANOG NFATC1 NFE2 NFIC NFYA NFYB NR2C2 NR2F2 NR3C1 NRF1 PAX5 PBX3 PHF8 PML POLR2A POLR3A POLR3G POU2F2 POU5F1 PPARG PPARGC1A PRDM1 RAD21 RBBP5 RCOR1 RELA REST RFX5 RUNX3 RXRA SAP30 SETDB1 SIN3A SIRT6 SIX5 SMARCA4 SMARCB1 SMARCC1 SMARCC2 SMC3 SP1 SP4 SPI1 SREBF1 SRF STAT1 STAT2 STAT3 STAT5A SUPT20H SUZ12 TAF1 TAF7 TAL1 TBL1XR1 TBP TCF12 TCF3 TCF7L2 TEAD4 TF TFAP2A TFAP2C THAP1 TRIM28 UBTF USF1 USF2 WRNIP1 YY1 ZBTB33 ZBTB7A ZEB1 ZKSCAN1 ZNF143 ZNF217 ZNF263 ZNF274 ZZZ3

Column: 41598_2019_45777_MOESM24_ESM.xlsx-Table_S23-Table_S23_TF_binding_to_DMRs_UMRs_and_LMRs
Caption: chromatin architecture (EP300, CTCF, RAD21), as well as sequence-specific TFs (Fig. 5b, Supplementary Table **S23**)  Supplementary_Table S23
Genes (160): ARID3A ATF1 ATF2 ATF3 BACH1 BATF BCL11A BCL3 BCLAF1 BDP1 BHLHE40 BRCA1 BRF1 BRF2 CBX3 CCNT2 CEBPB CEBPD CHD1 CHD2 CREB1 CTBP2 CTCF CTCFL E2F1 E2F4 E2F6 EBF1 EGR1 ELF1 ELK1 ELK4 EP300 ESR1 ESRRA ETS1 EZH2 FOS FOSL1 FOSL2 FOXA1 FOXA2 FOXM1 FOXP2 GABPA GATA1 GATA2 GATA3 GTF2B GTF2F1 GTF3C2 HDAC1 HDAC2 HDAC6 HDAC8 HMGN3 HNF4A HNF4G HSF1 IKZF1 IRF1 IRF3 IRF4 JUN JUNB JUND KDM5A KDM5B MAFF MAFK MAX MAZ MBD4 MEF2A MEF2C MTA3 MXI1 MYBL2 MYC NANOG NELFE NFATC1 NFE2 NFIC NFYA NFYB NR2C2 NR2F2 NR3C1 NRF1 PAX5 PBX3 PHF8 PML POLR2A POLR3A POLR3G POU2F2 POU5F1 PPARG PPARGC1A PRDM1 RAD21 RBBP5 RCOR1 RELA REST RFX5 RUNX3 RXRA SAP30 SETDB1 SIN3A SIRT6 SIX5 SMARCA4 SMARCB1 SMARCC1 SMARCC2 SMC3 SP1 SP2 SP4 SPI1 SREBF1 SRF STAT1 STAT2 STAT3 STAT5A SUPT20H SUZ12 TAF1 TAF7 TAL1 TBL1XR1 TBP TCF12 TCF3 TCF7L2 TEAD4 TF TFAP2A TFAP2C THAP1 TRIM28 UBTF USF1 USF2 WRNIP1 YY1 ZBTB33 ZBTB7A ZEB1 ZKSCAN1 ZNF143 ZNF217 ZNF263 ZNF274 ZZZ3
